Paper: PMC5940770 (part 29 of 49)
Gene lists read by software from the paper's tables and supplementary files (Rummagene). Names were converted to human gene symbols, whatever the organism studied; row order is not kept.

Column: 41598_2018_25357_MOESM4_ESM.xlsx-Pathway_database-Unnamed_221
Caption: we queried the induced DE genes in the MSigDB database32. Nine of the top 1**5**  Supplementary table 5
Genes (160): TP53 SMARCA5 PTPRH TNF CSNK2A1 SOS1 SHH NDUFA8 SEC22A WNK1 SLC14A2 FAS NUP42 NLRP3 CD36 PRLR CYB561 PDSS2 DNASE2 FOXD3 SIK2 MCM8 ZNF300 NRP1 EEF1A1 KAT7 UBE2G2 ZDHHC17 IL2 SSR4 IKBKG MSN RIPK3 HTR5A OR52N2 CASP7 LYN MPI COPZ1 MRPS12 CXCR5 EGF EIF2AK3 DNAI2 PTPN6 BST2 GRIK2 ELL3 PIK3CG ROCK2 TIPIN DLX5 NSUN2 TRPC4AP ADGRV1 CCL4 IL25 OPN3 SCIN SERINC1 GSC2 PTPRR MYF6 HACD3 NRL COPS2 FAF1 PIGK HCAR2 SPRR2D SLC16A7 OR4X2 USE1 PPBP SFRP5 GRM7 RAF1 HAS1 SLC22A7 DEFB108B GTF3C2 ITPR3 KIF2A SF3B3 FGFR1 PRSS2 MAP2 IL12A GHSR FCN1 GRIK1 NAT8 IGFBP3 MYBBP1A POU5F1 IL4 MACROH2A2 HDAC4 DMBT1 NLRP2 LCLAT1 NPY HDAC8 KPNA3 PSMA3 CPSF6 SGK1 SLC8A1 P2RY8 GLMN LTB4R PAK1 FOXO1 TERF2 NOS2 SI IRAG2 CHRNA6 ZBTB32 TTF2 IL13 PML NUDT1 TOP2A MDM2 USO1 HCK CHRM3 CERT1 MSL3 ILF3 RASGRP1 CSNK1E RPL37 PRMT2 TPT1 UBB XPO7 PPP1R17 NME5 MEP1B STAT2 SQSTM1 INSL3 CHRM5 MTCH1 PIGS GNAO1 DDX39A PANX2 SLC7A6 IFNAR1 ATXN3 PIAS4 TNFRSF4 KIF2C FABP7 PSG3 OSM PEX12

Column: 41598_2018_25357_MOESM4_ESM.xlsx-Pathway_database-Unnamed_222
Caption: we queried the induced DE genes in the MSigDB database32. Nine of the top 1**5**  Supplementary table 5
Genes (164): NME6 SF3B4 NR2E3 MTX1 CCL5 INSL4 MRPS15 NUAK2 PDPK1 NTF4 PIGT CIAO3 IKBIP MYO6 SPRR2E FAF1 MEPE GIPR BTK SLC22A8 SHROOM2 SOS2 CASP8 UPF1 ZIC1 RELT MYC CSTA KIN MERTK STAT3 NHERF4 PIK3CA IFNAR2 ING2 MADCAM1 UBE2D1 EIF2B1 MTF1 PEX13 HCLS1 DNMT1 SLC7A7 SEC22C FCN2 FASLG TLE1 TRPS1 MAP3K11 DLX6 GTF3C4 IL27 EPAS1 JAK2 PROK2 IL13RA2 GNAQ RAB3GAP1 KAT8 ZNF304 TNFSF13 LRPPRC GRIK2 USP33 CXCR6 GLP2R IL12B RAC1 TNP1 FLNA HCFC1 RNF14 TRAM1 TRIM23 EGFR COPS5 SPRR2D COPS2 SET DERL1 HTR6 GRK1 NRP2 OPN4 PRMT8 CASR SLC8A2 SHH HCAR3 CORO1A HELLS HBS1L CD37 OR51A2 SGK2 PIK3R2 SLC27A2 PSG8 HDAC5 SLC20A1 RPL37A PSMA4 IL7R OBP2B VAMP4 PIGO TP63 EEF1D IL20 TPX2 LDLR LTB4R2 PAK2 MYF5 OR52N4 RAE1 WNK2 DNALI1 KPNB1 SLC16A8 IL12A AURKC SLC25A1 NLRP3 SRSF10 FGFR3 KIF2B MDM2 RANBP2 DMBX1 CHRNA7 GSPT1 PRDX4 PAWR GRM8 SLC15A1 RAMP1 PARD3 NDUFA9 NME1 CHRNA1 POLA1 POU5F1B COPZ1 PSTPIP1 TERF2IP NUSAP1 CYBB FOXE1 SMARCB1 SCUBE1 RASGRP4 ELP1 CSNK1G2 UBE2H CHRM4 NUCLEOLIN ZEB1 RPS6KA4 LARGE2 FOXO4 PTPRJ DEFB110 CREB1

Column: 41598_2018_25357_MOESM4_ESM.xlsx-Pathway_database-Unnamed_223
Caption: we queried the induced DE genes in the MSigDB database32. Nine of the top 1**5**  Supplementary table 5
Genes (162): SLC27A5 KLF1 DNMT3A TP63 SEC23A CCL7 EIF2B2 SUB1 KCNIP3 SPTA1 VCP MRPS16 SLC25A11 IKBKE GATB SLC7A9 NUDT21 SLC17A1 RC3H2 NEDD8 PTPRK SRSF12 RAF1 HDAC10 KIF2C DMBX1 POU6F1 UBE2N SLC10A1 OPN5 EGLN2 RAC2 DPM1 RPL38 TGFB1 HINT1 VAPB CSNK1G3 MYOD1 DERL2 GUCA1A CD38 ZNF311 NDUFAB1 GML MAP4 HTR7 RANGAP1 IFNGR1 SGK3 CHRNB2 IKBKG IL17A COX15 CHRNA2 CASQ1 TMSB4Y OGT CHRM5 MFNG GRM4 MAFB MYF6 KRR1 PIK3R3 RHAG MTX2 GNAS TRAF2 COPS5 OR51A4 IL12B AVPR1A PLG TSC1 UBA52 IL26 CTBP1 TERT FOXP3 PIGU MSRB1 NME1 GIT1 NOS3 HCRT GYPC OR52N5 SLC35B2 ZFPM2 RNF19A NMNAT1 GRIK3 EPC1 PTAFR NTSR1 PIK3CB RPS16 MYCN LDLRAP1 BTN1A1 PICK1 MAP1LC3A SLC25A10 CAV1 FOS NME2 DEFB112 HCFC2 CORIN CORO1A SLC8A3 HDAC7 PYCARD MIS12 SPRR2F RAB3GAP2 PDF SLC15A2 WNK3 SF1 TP73 FOXF1 PIGS SLIT1 HPGD CREBL2 RPS6KA5 FKBP1A GTF3C6 MXD4 PRKAA1 NRSN1 SPRR2E EGFR PRNP PBK PSEN1 NUAK2 JAM2 IL15 SLBP CYSLTR1 CYB561 PEX14 METAP2 PSMA5 MAS1 SMARCC1 IFNL1 GTF2B ZNF675 ILF2 KCNA1 NCK2 FCMR ING4 TTF2 FASTK DMP1 FLNA POLD1

Column: 41598_2018_25357_MOESM4_ESM.xlsx-Pathway_database-Unnamed_224
Caption: we queried the induced DE genes in the MSigDB database32. Nine of the top 1**5**  Supplementary table 5
Genes (161): COX18 GRIK4 MYF5 HCLS1 PSMA6 WNK4 CYBB FEZ1 LBR JAM3 BTN2A1 FAM3D OR52R1 CPA2 DNAJC1 UBE2J1 DAG1 OPA1 MEX3B PLCB1 GNL3 NR4A3 MAP7 CREBZF GTF2E1 MC1R FLVCR1 SIK1 FKBP8 MYH10 ZFX IL27 SLU7 RABGAP1 ILF3 CCL8 SLC44A2 HCRTR1 HDAC9 SLC9A1 SLC17A2 DEFB113 IAPP TRAT1 NOX1 TFAM CD3E IL17A RAC3 MIS18A RPL39 NTSR2 PEX7 ZNF317 CHRNA3 PSMA4 NCSTN EGR1 FOSB VPS4B PIK3CD TPP1 PSEN2 INHBA MAP1S HAND1 AVPR1B LGMN SIAH1 UPF1 NME3 FOXF2 DMP1 MYC SPRR2G CAV1 IL1A DNMT3B SEC61B HDAC11 IL12A PIKFYVE CTDP1 SLC27A6 PIGT RDH16 EPGN KCNC4 NHERF1 PDGFA IFNGR2 POLE COX15 NME2 RANBP2 GSN KDM5A PRKAA2 PDGFRA SUPT3H VPS45 RELA OPRD1 CHRNB3 EIF2B3 KIF3B XRN2 RXRA IL17C SMARCC2 CHRNA1 SLC25A11 CAV2 SLC25A3 KLF10 OR51A7 PTPRM TRAF6 SPTAN1 TSPO TTK MZF1 RASSF9 DMRT1 HIP1 NF1 MAL POU6F2 FRK COX10 GUCA1C DPM2 OXSR1 GIT2 NUFIP1 MUC12 HPRT1 RPS17 PTPRC EIF2A UTF1 SPRR2F SGK1 PEX16 GNAT1 TGFB2 RHCG IL3 MGP SF3A1 SSR1 SLC15A3 NDUFB6 PIGV OGT SLIT3 SLC10A2 TNF NRTN MRPS18A CSNK2A1

Column: 41598_2018_25357_MOESM4_ESM.xlsx-Pathway_database-Unnamed_225
Caption: we queried the induced DE genes in the MSigDB database32. Nine of the top 1**5**  Supplementary table 5
Genes (161): DCBLD2 COX6B2 MYF6 HDAC6 SPRR2G MYH11 PRL IGF1R OR51B2 PIGY KLF11 CPSF1 FEZ2 PIM1 SLC15A4 SMNDC1 SSR2 PPM1G COX11 PSMA7 IL12B PIGU HCRTR2 ERBB2 DPM3 HDAC10 VCP RAPGEF1 NDUFS1 MRPS18C MALT1 MAP3K11 PDS5B AVPR2 NME5 FOSL1 YKT6 KDM5B RECK LEMD3 OPN1SW SLC9A2 TPPP DMRT1 NF1 NRXN1 IL26 RXRB SEC62 MYCN GLI1 NHERF2 GTF2E2 PPARG SMARCD1 GUCA2B CAV3 DPYS JMJD1C NFE2L1 TGFB1 UHMK1 EGR4 MAPRE1 ZMIZ2 NME3 SOCS1 PIK3CG CHRNB4 GTPBP4 TUBD1 MC2R IL36RN PSENEN RPL3L XRCC6 PFKFB1 RER1 RIPK1 IFNL1 DMRT2 COX18 MAP3K20 SLC25A12 PRKACB SIK1 MIA OPTN SPTB TENT4A IL1A MUC13 CD4 WRNIP1 RPS18 RIDA FLNA SUPT4H1 RYR1 SMR3B PTPRCAP FOLR1 PLCB2 NOX4 GNAT2 YWHAH NRP1 ZNF320 SLC17A3 PTPRN DNM1 IL17A KIF3C CCM2 IRF1 CSTA EIF2B4 GRIK5 SMG1 SLC11A2 TRAT1 IHH HERPUD1 CAV2 BUD31 OR52W1 IL1B PEX19 MIS18BP1 H4C16 KCND2 TGFB3 SF3A2 NUP54 EIF2B1 FAS FOXH1 TNP1 SRD5A2 SLC26A4 HAND2 SGK3 FRZB NAA15 TRIM27 CHRNA2 DEFB114 RACGAP1 CHRNA4 MINK1 ING2 PDGFRB GNRH1 CYSLTR1 LHB RAF1 SIK2 UBE2J2 OPRK1 OAT CTRC

Column: 41598_2018_25357_MOESM4_ESM.xlsx-Pathway_database-Unnamed_226
Caption: we queried the induced DE genes in the MSigDB database32. Nine of the top 1**5**  Supplementary table 5
Genes (158): SLC30A3 OPN4 RPL4 NOX5 SOCS2 ZFYVE1 SIK3 OR51B4 NAA16 FST NFAM1 GPC4 STAP1 GNAZ IL2 FOLR2 PPP1R13B PIK3R1 CPSF3 CXCL8 IL4 GLI2 PSMA8 SLC16A1 HIF1A PEX26 FOSL2 ZNF324 MMP10 RYBP MYEF2 PSME3 KLF12 CHRNA3 NDUFS2 UBE2K MAP3K12 NME5 ERCC2 SLC12A1 NOL3 AXIN1 CRK OPRL1 SEC63 HELLS TGFBR1 RYR2 NRXN3 SLC25A13 IL3 NRP2 EIF2B5 MUC15 CHRNA6 YAF2 HDAC2 TP63 XRCC5 HCFC1 MYO6 FOXK2 NKX6-1 SMPD2 DMRT2 GUCA1B IRF2 IL1B DSN1 CTRL PLCE1 IL20 EHF MYH14 TSC1 FOXL2 CCNA2 CHRND IL17F FIS1 MAP3K7 SUPT5H RAP1A PDGFRL PIGV CENPU SMARCD2 PCSK9 PAFAH1B1 SLC17A4 SIK2 KCNIP1 DOCK1 INSL3 COX15 MAPT SPRR3 PIM2 RETSAT TRERF1 PRLHR PRKAG1 DCLK1 CD40 EIF2B2 VPS4B TINF2 SLC9A3 SLU7 MC3R DPYSL2 CAV3 IGF2R GTF2F1 CPSF1 PTX3 MRPS21 COX6B2 SF3A3 HBEGF RGS19 OR56A1 KIF4A TREM1 DAG1 KHDRBS1 SIK1 GRIN2A ING4 PGF PTEN SUN5 SPTBN1 UPF1 HEBP1 SOD1 HMGB1 GUCY1A1 DEFB115 PIGZ CTBP1 KCNMB1 RIPK2 HS3ST3B1 ZNF136 MIPEP RBX1 P3H4 NUP98 SNRNP40 PLCB3 RALBP1 DNAI2 LIPC TUBE1 FGFBP1 PTPRN2 ZFP36

Column: 41598_2018_25357_MOESM4_ESM.xlsx-Pathway_database-Unnamed_227
Caption: we queried the induced DE genes in the MSigDB database32. Nine of the top 1**5**  Supplementary table 5
Genes (156): FTH1 CD40LG SLC9A4 MUC16 INSL3 KCNK3 FOSL2 TGFBR2 SLC2A1 MAP4K1 PTPRO FOXD3 PIK3R2 SYCP1 SMAD3 ELF3 RYR3 CTDP1 MYH9 SAP18 IL22RA2 CBY1 SPTBN2 KLF7 ERCC3 COX18 GPNMB PINK1 MNAT1 SF3B3 DPYSL3 MYOD1 SLC16A10 FOXN3 RHBDL1 SPTA1 INSL4 IL1A KCNMB2 NLRC3 HCFC2 TUBG1 TREM2 OR51B5 RIPK3 CPSF1 KIF4B RAP1B C1GALT1 PPP1R15A IRF3 RPL41 PMM2 DOP1A FOXN1 CRTC1 HS3ST5 TSPYL2 EI24 SKAP1 OR56A3 SMPD3 OPRM1 KLF10 ZNF331 NANOG TIPIN WRNIP1 CHRNA4 CCR1 PLG NXF3 IL5 GNB1 PEX3 DCBLD2 IL2 SLC17A5 DNAJC19 DDR1 FOLR3 PYDC1 GRIN2B TRAT1 LIG4 PRDM1 SLC30A4 CTSB SPN MYF5 MMP11 TADA3 RELA MARCKS UBE2L3 OMP RHOT1 LIPE PRKACB IGSF6 NTRK1 PTP4A3 PDIA2 MAP7 IL24 IL32 MRPS22 FOSB SIK2 HCCS SNRNP70 NDUFS3 PIGY SELENOS CHRNA7 SMARCD3 HACD3 HMGB1 RALGDS GUCY1B1 CHRNE GLP1R DEFB116 HRH1 TRIM28 NQO1 PLOD1 MC4R SIK3 DYNC1I1 STARD3 PRKCB PDCD6 UPF2 CCKAR CPSF3 EIF2B3 GTF2F2 ZNF274 NOTCH2 MKNK1 HDAC4 PRLR PDK1 YWHAH HIPK3 SOCS3 INTS11 INHBA PSMB1 ORM1 XRCC6 LARGE2 NOL3 SLC12A2 NTF3

Column: 41598_2018_25357_MOESM4_ESM.xlsx-Pathway_database-Unnamed_228
Caption: we queried the induced DE genes in the MSigDB database32. Nine of the top 1**5**  Supplementary table 5
Genes (156): MAPRE1 IRF7 HDAC5 SLC30A5 TNF SLC12A3 GNB2 PTPRR RPS19 OXER1 FOXN3 XRCC5 IPO7 SYCP3 HCLS1 RIPK2 OR56A4 DNER MYL12B HMGB2 NOTCH3 STEAP2 PIK3R3 SMARCE1 NDUFS4 SIRT2 PRKCA HS3ST5 RAC1 PDCD7 VANGL2 KCNMA1 OPA1 MZF1 PDK2 NTNG1 IL2 IFNL1 CTSF ZNF333 HS6ST1 RAPGEF2 ELN C1QBP SCN11A KYAT1 MUC17 FOXC1 MAP4K2 OASL RHOT2 SLC9A5 CHRNB2 SPTAN1 ROS1 TAF1L MMP13 POFUT1 DOP1B INSL5 ERCC6 SNRPD1 PIGZ TRIM27 CTRC SFSWAP ORM2 SIK3 SLC17A7 CPSF3 IL10RA SRGN IL24 PTTG1 RNF125 MKNK2 CCR10 CD46 CPA1 NUAK2 MYF6 EIF2B5 PMM2 AZU1 TRIM22 DCLK1 CCKBR PEX6 SEMA3B SLC2A2 MC5R PRSS1 UBE2L6 IRF2 PIP4K2B PPP1R9B GPX1 PTPRC NQO2 POU1F1 LMNB1 NOTCH2 OR51B6 NCOA6 MRPS24 GUCY2D TLK1 PRKCD SAP30 PDIA3 KIF5A HCK GTF2H1 CHRNG UBB IL7 SLC16A3 DEFB118 SPTBN4 RANBP1 EIF2B4 KLF11 IL2RA CHRNA6 DR1 TWIST1 NLRC4 MYBL2 FXN SMAD4 PSMB10 FPR1 HRH2 NPM1 MARK1 FOXE1 RPL5 PTS TUBGCP2 IL36B SMPD4 ZNF593 GLP2R ZBTB38 KLF9 SOCS6 DYNC1LI2 INTS11 FOXL2 KCNMB3 CPSF6 SMG1 DDR2 GRIN2C CSE1L FURIN

Column: 41598_2018_25357_MOESM4_ESM.xlsx-Pathway_database-Unnamed_229
Caption: we queried the induced DE genes in the MSigDB database32. Nine of the top 1**5**  Supplementary table 5
Genes (156): NDUFA13 PTPRS SPTBN5 SST PDIA4 PNPLA3 PIK3R5 INTS11 SF1 DOC2A KCNMB4 HMGN1 PKLR OXSR1 TAC1 KCNMB1 MYO6 MAPT IL10RB DPH3 DNM1L HCLS1 ZNF334 SCN1B UBE2M NOTCH4 STRADA SLC19A2 UBE2D1 MARK4 MBL2 EREG MYL6 CD47 PSMB2 GRK1 SLC31A1 EMCN SLC2A3 SMARCA5 MUC19 GTF2H4 MCHR1 C3AR1 VCP IL2RA DEFB119 TAF6L EIF2B5 POMGNT1 PIK3C2A RANGAP1 SOD1 PURA MMP2 SNRK IL20 ZNF85 KIF5B PRKCB HFE ZMIZ2 HMGB2 POU3F2 SPTBN1 CCR2 OXT NLRP2 SOAT1 GUCY2F CRABP2 RELA FXYD1 HSD11B2 GLRA1 CTSG CCDC3 UBE2N PDK3 CPSF6 NAA15 CSNK2A1 NTNG2 RPL7A CHRNB3 PYDC1 HRH3 HUWE1 HDAC10 KISS1 NDUFS5 FOXD3 IL3 PABPC4 OR56B1 DRAP1 LMO4 IL37 PPP2R3B RASA1 OGG1 SLC12A4 SIRT6 MRPS28 XRCC6 CCR1 B3GALT5 SEMA4F GNB3 DYNLL1 FYB1 DEGS1 GTPBP4 SLC9A6 LBR NSDHL PEX7 PDLIM1 IRS1 TWIST2 SMG1 RPN1 IRF8 DDR1 EIF5A IL2RB RNASEL MOB1B PRKCE SLC16A7 TSC1 SH3BGR CTRL HDAC8 TLK2 TUBGCP3 PRSS2 CHRNA7 CXCL8 OPA3 RNF135 NPM1 FOXO1 TNFRSF10A NECTIN1 SNUPN CLCA1 CPA2 MYC NUAK2 GADD45A FOXF1 KLF12 SNAPC4 IRF4 OR51D1

Column: 41598_2018_25357_MOESM4_ESM.xlsx-Pathway_database-Unnamed_230
Caption: we queried the induced DE genes in the MSigDB database32. Nine of the top 1**5**  Supplementary table 5
Genes (149): RPN2 PEX1 SIRT1 PRKCG SNRK CREB5 HCLS1 LEF1 DEFB121 CCR10 DOC2A TUBGCP4 OR56B4 NAA16 OPN1LW FXYD3 PPP5C DPYSL2 RPL6 ZNF423 KIFAP3 UBP1 GLRA2 NHERF4 OXTR CLCA2 SLC9A7 RIPK2 VPS45 CCR3 SRP14 CTSB IL27 TARBP1 AGO1 PPARGC1A PPM1D ERN1 IL2RB HSD3B1 VIPR1 DUSP16 HELLS IL31RA CTSH TNFSF13 SP100 CROCC RPS27A CILK1 FYN C5AR1 B3GALT6 MTMR3 CHRNB4 NLRP3 SCN2A MRPS35 TAC3 POMT1 OIP5 IRF7 OR51E1 SLC31A2 PKDREJ PAK1 HRH4 GAS1 FOXN3 SPTBN2 CPSF6 STRADB SPRED1 NUDT2 CD48 GRM1 PSMB3 DRD1 SIAH2 HNF4A MARK1 MLN RAB3GAP1 SOAT2 SLC16A8 INHA RPS2 PTPRT HDAC4 NUAK2 EMD IL12RB1 KDM1A IRF9 MUC2 PRSS3 MYOD1 DDR2 MMP20 HIF1A NEUROD2 KCNMB2 CCDC39 ELANE TAC1 ITGB3BP PDK4 UBE2N HDAC2 FOXO3 DYNLL2 KISS1R SRC SCARB2 ZNF337 RASA2 PKM PIK3R1 CPA3 TSPYL2 SLC2A4 MCF2 FOXF2 HSPB1 IL4 TNFRSF10B NUDT5 NUMBL NECTIN2 SLC25A12 PLCG1 GNB4 SLC12A7 KLF4 NDC80 PARP4 RB1 NDUFS7 SLC1A1 SNAPC5 GTF2I CHRNB2 MBP NOX4 DRG1 SRPK1 IL3 HAP1 RAP1GAP

Column: 41598_2018_25357_MOESM4_ESM.xlsx-Pathway_database-Unnamed_231
Caption: we queried the induced DE genes in the MSigDB database32. Nine of the top 1**5**  Supplementary table 5
Genes (151): MARK4 OR5A1 TARBP2 RASGRF1 NECTIN3 NDEL1 PTAFR OGDH INHBA P2RY1 SLC1A2 SRPK2 NEUROG1 HDGF TWIST1 FOXH1 UIMC1 HNF1A SRGAP1 MYL9 IL3 VTN RNASE6 PLCG2 GNB5 MMP3 PRKRA CTSK HCN2 PPARGC1A SIRT4 DEGS1 SOD1 CD5 PARP1 SOCS1 MEFV UTF1 KLF7 GTF3A ZNF33A TUBGCP5 NME1 NUP62 CREBBP RAPGEF2 FOXO1 NPPB CHRNB3 SLC17A1 HDAC4 PPP6C SIRT2 CS ERN2 IRF8 IVNS1ABP IL2RB RAB3A NANOG GRM2 SELP ELF1 FOXO4 PPIH LRCH4 PCSK9 LENEP OR51E2 EMP1 TNP1 SLC2A5 G3BP1 TAC3 SRRM1 SPTBN4 PTPRU OPN1MW IL5 PIP5K1A SP140 B4GALT1 IFI16 KIR2DL1 JAKMIP1 PDPK1 EIF2S1 IL12RB2 PEX10 KIF11 MTMR7 DRD2 KNG1 UBE2O SLC9A8 TENM1 HDAC5 SPRED2 SERINC1 MPIG6B DPYSL2 DTX1 SLC25A13 DPYSL3 SCN2B CLCA4 DYNC1I1 PSMB4 RTN1 PRKCH CPB2 MUC21 CHRND PAK2 SLC12A9 RPS20 SNRPD1 CTSF GAS7 MIA3 CCR5 CROCC PLK1 RBPJ PF4 NCOA6 TNFRSF10C RAB3GAP2 GLRB FXR1 MLNR HEXIM1 ICMT STX16 XPO6 HTR1A EDF1 DEFB123 HOXB13 CSTF1 NDUFS8 HSD3B7 PPAT CCR2 IL4 SLC34A1 CCDC88A NUDT2 FYB1 KGD4 KCNMB3

Column: 41598_2018_25357_MOESM4_ESM.xlsx-Pathway_database-Unnamed_232
Caption: we queried the induced DE genes in the MSigDB database32. Nine of the top 1**5**  Supplementary table 5
Genes (155): CSPG5 TBX3 IL4 KIR2DL2 PRG3 CLCN1 NDUFV1 PTPRZ1 SNRPD2 DRD3 SELPLG TWIST2 ESRRG GNA12 PAX8 TCN2 SLC9A9 SIRT5 HDAC7 SCN4A RBPJL DRD1 OPN1SW EDNRA RPS21 EN1 OPA1 IL3 XRCC6 JAZF1 FOXK2 TNFRSF10D MYLIP CCR3 NUP62 NEDD1 RASGRF2 OLFM1 P2RY10 SPHK1 B4GALT7 KIF15 MS4A2 GABBR1 C7 PRKCI RSAD2 CTSO CTSG PSMB5 CHRNB4 RTN4 NCOR1 MID1 EIF2S2 RPS6KA1 MLF1 GTF3C2 CS TUBGCP6 SRP72 IL5RA MMP7 SLU7 PDXK NPR1 STK10 HCN4 KCNMB4 PDC SQSTM1 LHB ILK PITPNM3 PEX12 P4HA1 MYBBP1A RALBP1 RAF1 PIK3CB MAST1 DPYSL3 SRGAP2 HELLS SKIL PRC1 RAPGEF3 ZNF33B DUSP11 IGF1R SLC37A4 INHBB LHFPL6 NFATC1 GRM3 PPOX MYO10 HSP90AA1 CD52 UBE2Q1 SRSF10 PYCARD HEXIM2 TOP2A CSTF2 GABARAP SPTBN4 SLC17A5 IL6 DRC4 GADD45A NMUR1 OR5A2 RPL7 PLD1 XPO7 CCR6 SEH1L PLK3 HNF4A HDAC5 DPYSL4 CREG1 STX18 SLC34A2 CPZ PTGDR JTB SLC1A3 CHRNE HRH1 LRPPRC FOXP3 OR51F1 TBX10 SERP1 PAPSS1 MUC3B GNG10 PPP1R10 VDR FOXO4 DEFB124 ELF4 STRN4 NCBP1 WAS HTR1B SLC13A2 EED IL13RA2 CCNA1 THAP12 ELP1 KLF9

Column: 41598_2018_25357_MOESM4_ESM.xlsx-Pathway_database-Unnamed_233
Caption: we queried the induced DE genes in the MSigDB database32. Nine of the top 1**5**  Supplementary table 5
Genes (154): DUT CD53 OPA1 KIR2DL3 HSP90AB1 SRSF3 RCAN1 TP53 SLC34A3 HDAC8 NFS1 PRTN3 RPS23 OPN4 NFATC2 GATAD2A MPZL2 RPL7A CCR8 EEA1 P4HA2 RAPGEF4 MYLK CCR4 CTSH RASGRF1 ZNF343 UPP2 PML IL15RA S100A12 MUC4 SKAP2 STK11 CTSS SET SLC5A1 PTPRC MTNR1A GADD45B SEMA4F CREBBP CHRNG MFN2 RASGRP1 RPS6KA2 LANCL2 DRD2 OPHN1 DPYSL4 SCRN1 CTAG2 HTR1D DEFB125 FST ENC1 PDE6B CSPG5 TBX19 C8A RB1 PLK4 SRC JMJD1C CHRND CSTF3 PLAU SH2B1 KIF18A SRGAP3 SCN4B IL7 XBP1 GRM4 PFKFB1 SLC1A4 GABBR2 TCAP PAPSS2 IL6 MMP8 NR5A2 IL4 KMT2A GNG11 OR51F2 SRSF10 OR5AC2 UBP1 GTF3C4 GATA2 YWHAH LPA PEX13 NEUROD2 CCP110 LSM4 PRG3 LHCGR GNA15 ELK1 NEK2 CREM LHX6 DPYSL5 NMUR2 SPTLC1 SLCO1A2 NCOA6 IGFBP3 BAAT TNFRSF11A PPY P2RY11 SLC17A6 ILF2 STX5 PRMT5 SLC26A3 PSMB6 TGFB1 INHBC PTGER1 EEF1A1 VHL HGS HCRT SRPK1 TCFL5 SNRK PLA1A ING4 PHB1 EIF3A RAB25 JUP CLCN5 HPRT1 HDAC9 HIC1 RAD1 FOXN1 MYO16 PAX7 SLC13A4 HSP90B1 YAF2 FOXP3 MYOD1 DRD4 PRKCZ ETS1 KCNN1 UBE2Q2

Column: 41598_2018_25357_MOESM4_ESM.xlsx-Pathway_database-Unnamed_234
Caption: we queried the induced DE genes in the MSigDB database32. Nine of the top 1**5**  Supplementary table 5
Genes (151): KIF20A BACE1 GNG12 PPARD RPS6KA3 RBL1 PAX7 ING4 NHP2 SRPK2 CD55 PTTG1IP SLC17A7 RASGRF2 ST3GAL6 SHANK1 SCN5A UIMC1 DUX1 SLCO1B1 LDB1 RARS1 IL6 HIF1A GAS2 MTNR1B HTR1E PFKFB2 UXT CHRNE FOXN3 TGFBI DPYSL5 MID1 CTSK EEF1D SLC39A2 CTSZ GBF1 SLC1A5 SRSF4 RAPGEF5 C8B CHST7 NEUROG1 PNKP OTX2 NOD2 PRUNE2 IL6R PTEN INS YTHDF2 PER1 SRPK1 IL7 CTAG2 HCRTR1 GADD45B RASGRP2 SLC9A1 LSM6 GCK EIF3B CCR9 EGFR HSPB1 FURIN LIG1 MYOG STK16 SGMS1 ZNF347 RELA TP73 GTF3C6 TEAD3 NDUFA13 PHF12 SRSF12 SLC7A6 TBX3 MYO3A GRM5 CCR5 OR51G1 HESX1 PSMB7 STX7 PLAUR RAD50 CTDNEP1 OR5AK2 SLC14A1 MYO6 PLA2G15 LPCAT1 NIPSNAP1 SDHA HSPA1B ELP1 NFATC3 HOXC10 KIR2DL4 VPS72 HELLS MSN ENG NRL PRKD1 KARS1 PEX14 CLCNKA PTGDS PBK CTCF P2RY12 RABAC1 MMP9 DRD3 OPRK1 GNAI2 IMP3 PCBP4 IL1R1 CRK PTGER2 ST8SIA2 JMY DRD2 YWHAH DSCAM FRK SMAD2 F2R S100A7 ELL3 TFPI2 P4HB UBE2R2 SOD1 RPS24 MUC5AC CSGALNACT1 TNFRSF11B KCNN3 HPS4 ING5 SHC1 DEFB126 ZDHHC17

Column: 41598_2018_25357_MOESM4_ESM.xlsx-Pathway_database-Unnamed_235
Caption: we queried the induced DE genes in the MSigDB database32. Nine of the top 1**5**  Supplementary table 5
Genes (150): HSPA1L RPS6KA5 PCBP4 RAD9A IMP4 CTSO INSR SYNRG MID1IP1 HPX NINL RIMS1 VDR NOSIP GCLC WWP1 PCSK9 CCR6 SLC1A6 NAA15 EIF3C SRPK2 STAT1 FOXO1 GADD45G RAD51 CSGALNACT2 KCNQ2 SMARCA2 ING4 GC ZFYVE16 GNAI3 P2RX5 BACH1 NDC1 PF4 IDI1 LIG3 MTSS1 IL7 GNG13 EIF5A DRD4 UBE2S JUNB CUZD1 S100A8 SLC14A2 HEY1 PSMB8 OPRL1 PPARG NFAT5 EBP ZNF350 LIMD1 EP300 KIF22 MSMB TNFAIP2 DEFB127 SKP1 GRM6 CRNKL1 NRP1 SIGLEC6 FADD PRKD3 TCEAL1 P2RY13 INHA PCYT1A HTR1A SLC17A8 STK17A EPAS1 CKAP4 CTNS NFE2 NCAM1 RELB CD207 PHF21A SCN7A SLCO1B3 ST3GAL1 TPD52L1 INSL3 VIM LYAR NF1 RASGRP3 EFTUD2 DRP2 RPS25 PLA2G2D HIRA ZBTB38 PTHLH SLC7A7 CLCNKB IL22RA1 PTGES3 DYRK1B TNFRSF12A SDHD ZAP70 PEX16 MUC5B PAH PTEN SLC3A2 SLC27A2 KIR2DS1 OR51G2 ST6GALNAC4 FRZB PRKACB IKBKE NLRP5 LPCAT2 C9 CHRNG OR5AN1 HCRTR2 TESK1 HAND1 SRSF1 GABPB2 MNX1 HTR1F KDELR1 RAPGEF6 MYOD1 PTGER3 CTDNEP1 SSB HEXIM1 SPARC PFKL DRD2 PYCARD CD6 RPL11 RBL2 ST8SIA4 PLD1 SRSF2 NEUROD2

Column: 41598_2018_25357_MOESM4_ESM.xlsx-Pathway_database-Unnamed_236
Caption: we queried the induced DE genes in the MSigDB database32. Nine of the top 1**5**  Supplementary table 5
Genes (151): SLC15A1 S100A12 RASSF1 HIVEP3 PFKM ZW10 EGFR CSK KIR2DS2 NCAN PYDC1 CA12 IL22RA2 GNAQ MR1 ZEB1 PMAIP1 NME4 LITAF STAU1 NFATC1 PDHA2 EIF3D SEC22A MUC6 RPL8 SPHK1 PDCD5 PTPRC RPL13 ICOSLG SRSF10 KIF5A TESK2 MUC2 PTGS1 YAF2 FST CD320 PRKCA STK10 INHA TNFRSF13B CLDN1 STK17B BAG1 CTNS HTR2A MATR3 PGLYRP1 E2F1 S100A9 MYH10 LIG4 SLC7A9 GAPDHS TREX2 KCNQ3 GCK CRTC1 PITX2 REXO2 CKLF STAMBP OR51I1 PSMB9 INSL4 CD63 TPT1 SLC40A1 GRM7 LPCAT3 PTGER4 SLC1A7 CTSS IGF2BP2 CCR7 DRG1 PLA2G2E ST6GALNAC6 ELOC CXCL8 SLC27A5 HEXIM2 OR5AP2 OPRM1 CTDSP1 ZNF354A GALR1 SLC18A1 CUZD1 GDNF PCSK9 IP6K3 EPGN RPS26 ELMO1 HSPA2 PRKACG NRP2 SLCO1C1 JUND INA EPC1 ECEL1 VHL P2RY14 MIPEP NEUROG1 DEFB128 NFKB2 ZFYVE9 GNG2 NAE1 SOCS1 HEY2 ZMIZ2 KIF23 SMARCA4 NAA16 DSCAM TAMM41 HRH3 RGN PTK2B RAPGEFL1 TPM1 PEX19 FOXO3 HOMER1 FAF1 RASGRP4 STIP1 PAFAH1B1 RFX1 HAND2 SCN9A NPM1 UBE2U PRKG1 RPS6KA1 SUB1 CHST7 SLC11A1 PCYT1B CXCL12 CCRL2 INHBA NMBR IL12A ST3GAL2

Column: 41598_2018_25357_MOESM4_ESM.xlsx-Pathway_database-Unnamed_237
Caption: we queried the induced DE genes in the MSigDB database32. Nine of the top 1**5**  Supplementary table 5
Genes (149): PMF1 NFATC3 PEX26 RPS6KA2 CUZD1 ZBTB16 ZNF354B IFI6 TSN PTN SMARCC1 PDCD6 CD63 IRS1 TLN1 UTP11 NCK1 STK11 GRM8 CD69 RPL14 RABGAP1 MUC5AC PSMC1 EBP HCFC1 OR51I2 INCENP CD101 BAG3 MUC7 GATA1 FAS NNT GHRL KIF26A RELA PNKP FTH1 ZNF423 SLC33A1 YBX3 KAT2A CTNNB1 NSL1 ENSA PCYT2 SPOCK2 UBE2V2 EPGN RNASE1 HIC1 LMO1 SLCO2A1 CCR8 EIF2A SUDS3 RFX3 INHBA PDHB DEFB129 GNG3 IP6K2 PDCD5 KIR3DL1 PTGFR TFCP2L1 ELOA PRKG2 GALR2 SOCS2 CSNK1A1 ST8SIA1 TPM2 SCNN1B FOXO4 HMGA1 NAP1L1 LMX1B IL9R IFITM1 P2RY2 DSCAML1 S100B E2F2 IL17A MIS12 GDNF CTSZ HMGCR MS4A1 SLC18A2 PAFAH1B3 PRKAG1 PFKP MYH6 SRSF12 SELP IRAK2 NMUR1 SLC12A1 VPS72 NFX1 S1PR3 SLC15A2 CLCA1 EPHB1 OR5AR1 WHR1 LPCAT4 IL10 RPL9 NCSTN HTR2B STAU2 ST3GAL3 EDNRA HOXB2 GNAS PRKCB EIF3E OR1D2 PGLYRP2 HSPA4L SLC4A1 SLC20A1 NHERF1 KL P2RY11 D2HGDH MCM3 CLDN10 TNFRSF13C RAB14 PTS STAT1 GFI1B IL27RA KCNQ5 DRP2 CWC22 CKAP4 TAP2 CA14 NFATC1 RASA1 NRTN PLA2G3 RGS3

Column: 41598_2018_25357_MOESM4_ESM.xlsx-Pathway_database-Unnamed_238
Caption: we queried the induced DE genes in the MSigDB database32. Nine of the top 1**5**  Supplementary table 5
Genes (149): SLCO2B1 ECEL1 PRKCG CD79A ST3GAL6 PSMC2 SLC12A2 MYH7 IP6K2 GNG4 HMGA2 STK3 MS4A2 BAIAP2 LRRFIP1 PRKAG3 SLC36A1 KAT5 FYRD1 GLI2 TREM2 IL12B EPN1 RPS6KA3 STAT2 RAB26 SCNN1D DAPK1 EIF3F HNF1B RGMB OR1D5 ST8SIA3 RPL15 HIF1A KAT6A PEX3 SAA1 P2RY4 GGA1 KIR3DL2 SMARCC2 NR3C1 IFRD2 FOXP3 MOAP1 HCFC2 EIF2B1 ZBTB32 IL2 PTGIR NCK2 RELB DSP CLDN11 NUDC SUPV3L1 SLC20A2 GHRL PYCR1 DEFB130A SELENOS WWP1 CD14 JAG2 PGLYRP3 PTPRC KIF1B IL2RA CUZD1 RNASE2 DSCAM PDCD7 PPARG PML TNFRSF14 SLC16A1 CD7 PAK1 LMO4 CWC22 SCG2 KIF2A OR51L1 MCM7 CKLF TCF12 MYOC ERBB2 CA9 CSGALNACT1 CWC15 KLK12 HSPA6 CCR9 SUZ12 IMPG1 CSNK1D SOCS3 CLCA2 E2F3 IL20 RACGAP1 CYCS LPGAT1 FURIN TSPYL2 STK16 HPRT1 NFYA EDNRB NAP1L2 ING2 PDGFRA RLF GALR3 SLC1A1 FASLG OR5AS1 NHERF2 UBE2W GATA4 JMY NMUR2 PDIA5 PRKX HTR2C NDUFS4 GNAZ ZNF354C MUCL1 EPHB2 PLA2G4B GRPR RPLP0 TPM4 SRSF5 RASA2 PARD3 PDCD6 NRXN1 SLC4A11 TGFB1 NFATC4 RGS4 IRAK3 UTS2 NFATC2 PGK1

Column: 41598_2018_25357_MOESM4_ESM.xlsx-Pathway_database-Unnamed_239
Caption: we queried the induced DE genes in the MSigDB database32. Nine of the top 1**5**  Supplementary table 5
Genes (147): ZEB1 VEGFA IL6 HTR4 PDGFRB SOS1 DAPK2 ERCC2 HCLS1 DSPP SLC12A3 MPV17 RPS6KA6 RNASE3 MAFA GADD45A STK36 RARS1 KAT7 HMGB1 RILPL2 P2RY6 EIF2B2 CSNK1E PEA15 QSOX1 TYMP GH1 CLCA4 IGF1 SLCO3A1 LPIN1 NPBWR1 CD70 KREMEN1 KAT6B KLHL27 CDA PAK2 PRKCB KLC1 SELE PHGDH CWC22 SRPK1 SURF6 TNFRSF17 TGFB1 GNB1 KIF2B CXCL12 IQCB1 CYCS NEK11 SLU7 STAB2 RAB2A DEFB131A SMARCD1 IL17A NFE2 SRSF6 IL2RB PTCH1 GNG5 OR51M1 PNMA1 IL22RA2 KIF5A PGLYRP4 ZNF37A FASTK OR52A1 HSPB1 SYMPK BAK1 HOXA13 RPS6KA1 EPHB4 S1PR2 SPMAP2 YAF2 ST8SIA5 GHSR CD160 DSCAML1 RASA3 TTN NCOA1 CACNA1A GLO1 UBE2Z PEX6 NUF2 JAK2 PGK2 SLC9A6 TRIO SENP2 STAT3 GAP43 PTH1R SIGIRR CLDN12 ERGIC1 STK17A IMPG2 SCNN1G E2F6 PARD6B NOP56 GUCY1A1 PRDX2 SLC4A2 OR5AU1 RNF4 RPL18 LMX1B GATA6 CYLC1 JMY CLCA1 NT5M NAP1L3 CSGALNACT2 RAD1 MCRS1 PDCD7 PSMC3 NFATC3 NRXN3 SLC16A2 RPLP1 NFYB PLA2G4C MYH9 EDNRA EIF3H SLC22A1 SLC1A2 ISG15 EFNA1 HIRA CCAR2 FST TCF15 HRC

Column: 41598_2018_25357_MOESM4_ESM.xlsx-Pathway_database-Unnamed_240
Caption: we queried the induced DE genes in the MSigDB database32. Nine of the top 1**5**  Supplementary table 5
Genes (149): RAB35 ZBTB14 CLCA2 IQGAP1 IL17F CACNA1B DSP SLC22A11 FURIN SYNCRIP HRH3 JAKMIP1 KCNIP3 EDNRB STARD3 PNO1 SP100 CCAR2 CD72 CCRL2 KRT18 EFNA3 GATAD2A GNB2 OR5B12 RPS6KA2 NEK4 ROBO1 SMAD3 INHA IL7 PRP4K ERGIC2 ERCC3 PRDX5 DAPK3 NFE2 SEC61B GAS1 SLC4A3 NCOA2 TCF19 RPL18A SLC16A4 ERAP1 CXXC1 PEX7 LPIN2 S1PR4 SRPK2 KTN1 ZBTB16 HTR5A RPLP2 PTCH2 OR51Q1 RAD17 SIKE1 LYL1 TRPC3 TIMM17A GLA VTN ZNF382 HIVEP3 RPL11 UBE2A NUMA1 STK17B IGF1R JMY NFE2L1 PABPC1 CLCN1 CSNK1G2 KIF2C RARRES1 HOXB13 PTH2R NDP GCGR HSPB3 ECD TNFRSF18 SLC1A3 UBE3A DEFB132 OTOF NCF4 GHRH PEA15 MRAS SLMAP SERINC1 SFTPD NTNG1 PARD3 PLA2G5 GUCY1B1 CLDN14 ITGB2 PHYH PHKA1 DAD1 OAT MDM2 IL2RG PDGFRL SLCO4A1 MYL2 CDC16 PDYN KAT7 KLC2 NFYC D2HGDH TALDO1 FGF10 KLF10 CYLC1 TNIP1 PRKCE DTX1 NAP1L4 STAT4 RORB PSMC4 RNASE6 PIK3CB EIF3I PHB1 HDAC10 CSK PRKN MAML1 TAF1 BAMBI EIF2B3 IFNL1 STK38 CD164 GML GNG7 RRAS NPBWR2 RASA4 SLC12A4 SRSF9 SMARCD2

Column: 41598_2018_25357_MOESM4_ESM.xlsx-Pathway_database-Unnamed_241
Caption: we queried the induced DE genes in the MSigDB database32. Nine of the top 1**5**  Supplementary table 5
Genes (148): UBE3B GHRL RASAL1 PLOD2 IGFBP4 RPS6KA3 GUCY2D TIMM17B LZTR1 SGMS1 MAML2 CSNK1G3 RXFP1 NFKB2 MYL3 MED1 NFE2L2 NARF KAT8 VWC2 GAS7 OGDH IQGAP2 POLA1 RPS10 LPIN3 SMPD4 ZBTB32 CLCN3 DSPP NKX2-5 DAPK1 PIK3R2 NPFF GABPB2 RAB3A OR51S1 LAMP1 CD79A STK38L PRDX6 GHRH TRPC4 PSMC5 DUOX1 ITLN1 STK16 CYCS DAD1 TAF10 JMJD1C IL18 WHR1 STS HOXC11 TAB1 PLA2G6 CD101 FGF18 ERGIC3 RAD21 EDA PDK1 SERINC1 ERBB2 CD19 PRKCG NTNG2 RNASE7 PAX2 RPL19 NCOA3 OTOR SMAD4 KL CLDN15 ERCC6 EFNA1 HSPB7 SMARCD3 SQSTM1 SLC4A4 ZHX1 PHB1 KIF3B HDAC2 CSNK1A1 SLC17A7 EIF2B4 HTR6 SLC16A6 INHBA CLCA4 PKDREJ BARD1 TNP1 ROBO2 RPL13 PLAAT4 TCF25 PENK GNG8 CDC27 CACNA1C TKT PDCD4 STIM1 TARBP1 GCK ZNF383 MRE11 KLC3 STAT5A LALBA PITPNM1 NUP107 OR5B17 NID2 GLI2 PHKA2 GPR65 KRT18 SLCO4C1 HMGB2 EFNA4 NEK6 UBE2B SLC12A6 TUBE1 RUNX1 KLK8 SLC1A4 TNFRSF19 HLF KDM5A EIF3J IL3 IL31RA DBT SIGIRR GNB3 PTEN DARS1 NCK1 SLC22A12 DEFB134 PAM16 PSEN1

Column: 41598_2018_25357_MOESM4_ESM.xlsx-Pathway_database-Unnamed_242
Caption: we queried the induced DE genes in the MSigDB database32. Nine of the top 1**5**  Supplementary table 5
Genes (149): ODAM PIM1 GNGT1 ZEB1 STAT5B TCF7 TUBG1 LPL HNF1A PHKG2 NCOA6 EIF2B5 RNASE8 ROCK1 SERINC2 DTX1 PRNP NSG1 KCNIP3 NF2 ZHX2 GLIS1 TARBP2 LPAR1 MAML3 NCBP1 CLCN1 STK4 IVL DAZ1 PAX2 HDAC4 HOXD13 PPIH NUP133 TAF11 TOB2 EFNA3 OR5B2 TIMM23 CDH1 GNG4 CSNK2A1 INHBB CD151 HTR1B NFX1 SMARCA5 HTR7 DUOX2 RXFP2 CLDN16 CSNK1D ERCC2 DCTN1 SLC22A13 SLC5A1 EIF4A1 NME2 STK11 GAPDHS IP6K2 TPR IL3RA PLAA CACNA1D GPX1 FGF4 RAD50 NFE2L3 STK3 NCK2 KDM5B SMARCE1 OPA1 KIF3C LCK DBT BAX UBE3C PIK3R2 TAB2 PF4 GUCY2F ZNF394 CD2 MYL4 PTGS2 RPL21 OR51T1 SOAT1 RBBP4 ERP29 DAPK2 PAX6 KLC4 EFNB1 DRC4 RPS6KA4 SFTPA1 SLC13A2 STAT1 HSPE1 PDIA3 PEX14 MRPL12 PDK2 EDA2R IGFBP6 TRPC5 EREG SLC16A7 STUB1 RAB3GAP2 RUNX1T1 SOCS6 RASAL2 LALBA IL27 TPI1 SLC1A5 PLOD3 TNFRSF1A IL31RA PSMC6 LAMP2 WFDC12 GHSR LZTS1 POLH CLCN5 NPFFR2 MED11 GHRHR STOM HMGA1 SGMS2 KLK8 PLA2G2D KNG1 SLC18A2 GCLC PTK2B RPL14 CD79B UBE2N NOG DEFB135 PRKCH

Column: 41598_2018_25357_MOESM4_ESM.xlsx-Pathway_database-Unnamed_243
Caption: we queried the induced DE genes in the MSigDB database32. Nine of the top 1**5**  Supplementary table 5
Genes (148): PRKCI NUP37 PSMD1 DCTN1 PTK6 RNASEH1 HTR1D DVL1 DUSP22 OR5B3 GNGT2 DCTN2 S1PR1 JAK2 TAF12 RPS6KA5 RUNX3 MYL5 ZNF398 SLC22A14 HNF1B DAPK3 NUCLEOLIN CACNA1E CD226 RPL22 SLC18A3 POLI TRPC6 PICK1 STK36 PDK3 SURF1 NOTCH2 RPS11 CLCN3 SNAPC5 TUBG2 NCOA6 KLHL13 LPAR2 CLDN17 PLAGL1 PPP1R10 IGFBP7 NFYA SLC16A8 PLA2G2E LHB CD81 STK17A STK3 BBC3 IAPP EDF1 SLC5A2 KIF4A HDAC5 LCK GATAD2A PAX3 CDK5R1 HMGA2 GLIS2 MAP2K3 LRAT ZBTB14 IFNL1 TNFRSF1B PBX1 SPCS1 UBE4A ERN1 GJA4 ONECUT2 MED12 NFIC HSPH1 KRT18 RABEPK DAZL MAFA EFNA4 GRIK2 TIMM44 GNG7 PIM1 CLCNKA RAD51 CSTA NCOR1 EIF4A2 EFNB2 PI4K2A CD160 IL4R GATA1 HRAS TOP2A CSNK1E TEP1 FGF7 TCF7L2 NFS1 SULT2A1 GCM1 SERINC5 LCT PFDN1 SP140 RBFOX2 LGALS1 WFDC2 SLC14A2 HCRTR2 SLC1A6 MSH2 GHRL DEFB136 JUN PLCB2 RPP14 LAG3 SHROOM2 PROK2 KDM5A OR51V1 ERP44 PTK2 SND1 KLF10 OXA1L SLC17A5 IL5 ZHX3 INHBC NPY AGO1 RASGRP3 IQCB1 UBE2V1 POR RPL15 TAB3 ERCC3 STAT2 STRADA PMCH

Column: 41598_2018_25357_MOESM4_ESM.xlsx-Pathway_database-Unnamed_244
Caption: we queried the induced DE genes in the MSigDB database32. Nine of the top 1**5**  Supplementary table 5
Genes (151): CLDN18 SLC1A7 KLF11 PBX3 SLC25A1 PNOC PI4KA PPOX SLC10A1 CD24 TNFRSF21 GNRHR PXK IL11 NUCB1 HMGB1 HLA-DOA NCR1 GLIS3 RAE1 GHSR RAC1 CD82 PSMD10 NPY1R GFI1 EIF2S1 RXRA PFDN2 DCTN3 POLQ SYK EREG SLC1A1 NOTCH4 RPS27 CXCL8 TRPC7 GNRH1 TAF13 S1PR2 KIF4B EFTUD2 LEMD3 HSD17B3 LPAR3 IL5RA GCK NFIL3 HDAC8 CLCNKB PAX6 PLA2G7 OR5C1 ISOC2 PTAFR DCLK1 OXCT1 DARS1 TRIM27 DAXX EIF4B UBE2V2 RAD51B RPS6KA6 PIF1 DVL2 TINAGL1 ZHX1 SLC5A3 CACNA1F UBOX5 HNF4A RPS12 REG1A NIM1K CDK5RAP2 SLC15A1 RPL18 EFNA5 ZMYND11 DCTN2 RASGRP4 SLC22A2 LIF SULT2B1 LGALS12 LGALS1 GRM4 ERN2 STK17B NCOR2 CEP43 MSH3 TEAD4 SPINK5 MAP3K13 SNRPD1 SNW1 BBS4 STK38 DEFB4A PLAGL1 ZNF415 CD163 TIA1 NCOA6 TANK JAK3 HTR1E OR52A1 DVL1 STRADB OPHN1 EFNB3 MAML3 NFYB PRKCZ RRAGA PLCD1 PPY HTRA2 SLC17A1 CLCN5 MED13 LRP2 KDM5B MYL6 WNT2B PDK4 CSNK1G2 GATA4 INSL3 STAT3 NUP43 SERTAD1 TPR ILK CTBP1 JUNB VILL IL4 LALBA EXOC5 GJA8 RNASEH2A LANCL1 PLG SPACA3 RPL23A KLHL20

Column: 41598_2018_25357_MOESM4_ESM.xlsx-Pathway_database-Unnamed_245
Caption: we queried the induced DE genes in the MSigDB database32. Nine of the top 1**5**  Supplementary table 5
Genes (147): PCDH15 KLF12 MYL6B DVL3 BCAR1 GSK3B MDFI SOX10 VEGFD KIF5A EIF2S2 TAB1 GJB1 OR5D13 PLG JUND HTATIP2 TAX1BP1 OR52A5 TNFRSF25 TLK1 F2 MAP1S NUCB2 CLDN1 INSL3 SLC25A11 RERG RANBP2 SLC16A1 PFDN4 NFAM1 OTX2 SFN LGALS12 IL12B NPAS2 S1PR3 SPN CDO1 ZNF416 STAT5A TREH GATA6 SREBF1 KALRN NPY2R ITGA2 GFI1B GNRH2 NFYC IL6 HNF4G ADGRE1 SLC5A5 HLA-DOB INSL4 LTA RRAS NCR1 ZHX2 SYT1 DCTN3 EIF4E STK3 CSNK1G3 CD164 IL6R EFNB1 GLMN TAF2 RPL18A MSTO1 GIPR SLC20A1 SLC10A2 GCLC RPL24 ZNF136 TRO SLC1A2 ING4 MED14 KHDRBS1 CLDN19 PI4KB CD244 PDPK1 SALL1 KLHL9 LHB LILRB2 DBR1 WNT5A VIM TFAP2A POMC TYROBP EGF PLCE1 PBX4 RAC2 CD83 TIAL1 SLC22A3 UNG DAZ1 RAB6C ESRRG DDB2 GP1BA HTR1F LCK PLAT PSMD11 RPS27A RAD51D PRDX2 RAD17 HUS1 OXCT2 CLCNKA RPP30 ETS1 CACNA1G DEFB4B CTDP1 STK38L LPAR4 NUP85 PRKD1 PIK3CB NFIX UBR1 HELLS SNRPD2 NEO1 PTTG1IP RCBTB2 POLR1C DCTN4 DVL2 NLRP12 SLC17A2 RUVBL2 LSS PMAIP1
